Paper: PMC9168231
Gene lists read by software from the paper's tables and supplementary files (Rummagene). Names were converted to human gene symbols, whatever the organism studied; row order is not kept.

Column: fphar-13-907835.nxml--Sirtuins
Caption: different characteristics in molecular mass, cellular location, enzymatic activity, tissue specificity and biological function (**Table 1**)  Characteristics of sirtuins including mass, cellular localization, enzymatic activity, tissues and biological functionsSIRT1SIRT2SIRT3SIRT4SIRT5SIRT6SIRT7
Genes (7): SIRT1, SIRT2, SIRT3, SIRT4, SIRT5, SIRT6, SIRT7
